Paper: PMC11177403
Gene lists read by software from the paper's tables and supplementary files (Rummagene). Names were converted to human gene symbols, whatever the organism studied; row order is not kept.

Column: 12903_2024_4433_MOESM1_ESM.docx-7-Unnamed_0; 12903_2024_4433_MOESM1_ESM.docx-8-Unnamed_0; 12903_2024_4433_MOESM1_ESM.docx-9-Unnamed_0
Genes (7): CRP, DBP, HSD11B1, IL1B, IL6, TG, TNF
